Paper: PMC11087922
Gene lists read by software from the paper's tables and supplementary files (Rummagene). Names were converted to human gene symbols, whatever the organism studied; row order is not kept.

Column: mmc1.xlsx-Table_S1-Unnamed_1
Genes (37): CKM, TUBA4A, CCT8, TUBA1A, UQCRC1, PDLIM5, LDB3, MYH15, SLC25A3, TPM1, ATP2A2, ACTN2, TUBA4B, H2AX, MYOM1, VCP, PRPH, DEUP1, MYL3, HSPB1, TNNT3, CKMT1B, PHKB, ADSL, NEB, IGFN1, OLA1, TTN, AMPD3, UNC45B, MYH7B, ENO2, ALDOC, GYG1, ACTA1, PGK2, EIF4A2

Column: mmc1.xlsx-Table_S2-Unnamed_1
Genes (22): PYGB, CFL2, FLNC, AKR1B1, CKMT2, REEP5, GOT1, TTN, DCN, H2AX, COL6A1, PLEC, TUBB4B, TUBB2A, EEF1A2, VDAC2, SIN3A, NID1, EEF1A1, IGFN1, HSPG2, HSPA4

Column: mmc1.xlsx-Table_S3-Unnamed_1
Genes (59): YWHAG, MDH1, PPIA, KLHL40, PHPT1, ACTBL2, TUBB2A, BHMT2, GSTM3, PEBP1, YWHAH, ACO2, AMPD1, ATP2A2, RTN4, RDX, CKMT1B, PYGM, GLO1, MYH15, CAND2, TGM2, HSPG2, EIF4A2, RTN3, UQCRC2, DLD, DEUP1, PKLR, UNC45B, TUBA4B, GOT2, NME1, MYH7B, GYG1, COL6A3, RYR3, CKMT2, TPM2, TUBA1A, OLA1, MYH1, POSTN, VDAC2, ACTA1, TPM1, SIN3A, HSPA8, BPGM, PGK2, TNNT3, ALDOC, OGDH, CASQ2, TTN, CKM, EEF2, MDH2, VDAC1

Column: mmc1.xlsx-Table_S4-Unnamed_1
Genes (22): HSPA4, CKM, AGL, FLNA, PGM1, LRBA, PYGB, TNNT3, MYOZ1, ALB, MYL3, VDAC1, ACTN2, TBX21, CKMT1B, GSN, UQCRC2, GPI, TUBA4B, SIN3A, PLEC, PKLR

Column: mmc1.xlsx-Table_S5-Unnamed_5
Genes (103): AMPD3, PGK2, ACTBL2, PRPH, MYOM1, PKLR, NEB, TNNT3, MDH1, TUBA4B, VCP, TPM2, YWHAG, HSPG2, PHKB, CAND2, RYR3, ATP2A2, TUBA1A, VDAC2, GOT1, PHPT1, GOT2, OLA1, MYOZ1, AGL, ACTA1, GSTM3, UQCRC1, NME1, BPGM, FLNC, ACO2, NID1, HSPA4, ENO2, LRBA, ADSL, CKMT2, CASQ2, EEF1A2, FLNA, PDLIM3, KLHL40, POSTN, TPM1, OGDH, ALDOC, PPIA, PDLIM5, GYG1, RTN4, COL6A3, GPI, H2AX, CCT8, MYH1, PLEC, EEF2, IGFN1, PYGM, CKMT1B, CKM, MYH15, EIF4A2, PGM1, YWHAH, HSPA8, BHMT2, GSN, REEP5, DCN, DEUP1, LDB3, MYH7B, MDH2, TTN, TGM2, RTN3, MYL3, TUBB4B, TUBB2A, ACTN2, PYGB, TBX21, AMPD1, H2BC4, UQCRC2, VDAC1, ALB, GLO1, SLC25A3, CFL2, EEF1A1, UNC45B, RDX, COL6A1, TUBA4A, AKR1B1, SIN3A, HSPB1, DLD, PEBP1
